Paper: PMC5599498
Gene lists read by software from the paper's tables and supplementary files (Rummagene). Names were converted to human gene symbols, whatever the organism studied; row order is not kept.

Column: 41598_2017_Article_10443.nxml--Comparison_with_control
Caption: were correlated with several molecular and cellular functions and pathways. As shown in Fig. **3**  Comparison of mRNA expressions (fold change) obtained by microarray gene expression profiling and real-time RT-PCR for selected genesRT-PCRHMOX1MGST1TXNRD1HERPUD1KEAP1GCLMNFE2L2ATF4R-value
Genes (29): JUNB TP53 DACH1 CEBPA GLI1 EBF1 HLX FOSL1 CTNNB1 TCF7L2 CCND1 SMARCA4 EP300 CITED2 EGR1 BRCA1 NKX2-3 MITF HMGA1 STAT3 CEBPD SRF ETS2 HDAC6 RELB YY1 RBPJ SOX2 SPDEF

Column: 41598_2017_Article_10443.nxml--Comparison_with_H
Genes (29): RUNX2 NKX2-3 TP63 MDM2 SMAD4 ATF4 HMGA1 SOX2 E2F1 GFI1 GATA1 TFEB TCF3 JUN NRF1 SMARCB1 ETS2 MTPN E2F3 HIC1 KLF4 IRF3 STAT1 BRCA1 MYC SPI1 EGR2 RB1 HIF1A

Column: 41598_2017_Article_10443.nxml--Unnamed_2
Genes (30): MYC CEBPB HIC1 TAL1 BRCA1 KDM5B NUPR1 FUT1 TBX2 XBP1 IRF3 SRF MED1 EGR1 IFI16 CCND1 FOS GPS2 REL HIF1A E2F1 CREB1 FOXO1 ATF6 ATF4 STAT3 FOXM1 MITF TP53 RB1

Column: 41598_2017_Article_10443.nxml--Unnamed_3
Genes (30): RELA ECSIT CREB1 TP53 WT1 MITF TP63 RELB FOXL2 KDM5B GATA3 ATF2 NCOA3 CARM1 NUPR1 REL YY1 JUN SPI1 POU2F1 TFAP2C MEF2D TBX2 PPRC1 FUT1 ATF4 RUNX1 IRF6 FLI1 CTNNB1

Column: 41598_2017_Article_10443.nxml--Unnamed_4
Genes (30): JUN IRF4 IKZF1 NUPR1 RELA GLI1 CREB1 FOXO1 CREBBP HIC1 BRCA1 CTNNB1 NEUROG1 MEF2C NOTCH1 IFI16 FOS TFEB HOXA10 VDR XBP1 SP1 TP53 TAL1 TCF7L2 FOXO3 SRF NFKBIA FUT1 ELK1

Column: 41598_2017_Article_10443.nxml--Unnamed_5
Genes (30): HIF1A REL SOX2 DDIT3 NKX2-3 TP73 NUPR1 RBPJ CREBBP CDKN2A CREB1 SIRT1 FOXO1 ECSIT STAT3 EP300 CEBPA JUNB CEBPB TP53 FOXL2 FUT1 NFKB1 EZH2 ATF2 FOXO3 RELA RB1 USF1 JUN

Column: 41598_2017_Article_10443.nxml--Unnamed_6
Genes (30): FOXO4 GLI1 NKX2-3 CREB1 FOXM1 HIF1A SOX2 STAT5B SMARCE1 TP73 TP63 SIRT1 DDIT3 HMGA1 CTNNB1 FOXO3 MED1 PDX1 FUT1 FOS TCF3 NFKBIA NUPR1 RUNX2 ERG ATF6 BRCA1 SREBF1 MYC TFEB
